Source: Rummagene, which extracts columns of genes from supplementary tables. Genes are given as human symbols even where the study used another organism, and not in the table's order.

Genes (859): ABCA3, ABCD3, ABHD5, ABI2, ACER3, ACHE, ACLY, ADAM10, ADAM12, ADAMTS19, ADCY1, ADCY9, ADORA1, ADRA2A, AFG3L2, AGAP2, AGO2, AHCYL1, AHSA1, AIG1, AKAP14, ALCAM, ALOX12B, AMER2, AMFR, AMN, AMPD3, ANGPTL4, ANKDD1A, ANKH, ANKRD6, ANXA2, ANXA3, APBB1, ARC, ARFGEF3, ARHGAP1, ARHGAP24, ARHGEF10, ARHGEF26, ARID5B, ARMCX6, ARNT2, ARPP21, ASAH1, ASB12, ASB13, ASB9, ASF1B, ASXL1, ATAD2, ATN1, ATP11C, ATP13A3, ATP5MC3, ATP6V1A, ATP8A1, ATXN10, ATXN2, AURKA, AURKB, AUTS2, AXIN1, AZIN1, B3GAT2, B4GALNT3, B4GALT1, BAG1, BAK1, BBS7, BCAR3, BCL6, BET1, BHLHE40, BHMT, BIK, BIRC5, BLNK, BMP4, BMP7, BRCA1, BRCA2, BRF2, BRI3BP, BTBD9, BTG1, BTG2, BUB1, BUB3, C12orf56, C1QTNF6, C1orf105, C9orf57, CA10, CA12, CA2, CADM1, CALCR, CALD1, CALML3, CAMK1D, CAMK2N1, CAMSAP2, CAP2, CAPRIN1, CASP3, CASP9, CAV1, CAV2, CBFA2T3, CCDC117, CCDC80, CCDC91, CCNA2, CCNC, CCND1, CCNG2, CD34, CD3D, CD44, CD47, CD7, CDC123, CDC20, CDC42EP2, CDC42EP3, CDC42EP4, CDC6, CDCA5, CDCA7, CDH11, CDH5, CDK2AP2, CDK5R2, CDK6, CDKN1A, CDKN1C, CDS1, CELF3, CENPM, CEP126, CEP350, CEP57, CEP85, CFC1, CGN, CHCHD3, CHD4, CHEK1, CIZ1, CKB, CKS1B, CKS2, CLDN9, CLEC4M, CLIC5, CLIP4, CLMP, CMC2, COASY, COCH, COL12A1, COLEC12, COX17, COX6C, COXFA4L3, CPB2, CPEB2, CRABP2, CRTAP, CRYGC, CSNK1G2, CSPP1, CST3, CTBS, CTNNBL1, CTPS1, CTSD, CTSL, CXADR, CXCL12, CXCR4, CYCS, CYP1A1, CYP1B1, CYP2B6, CYP4B1, CYSTM1, DCK, DCT, DCTPP1, DDIT4, DDR1, DEGS1, DENND10, DENND11, DENND4B, DGAT2, DGKZ, DHX29, DLG5, DMTN, DNAJC1, DNAJC12, DNAJC4, DOCK3, DOCK5, DOCK7, DPM2, DPP7, DRAM1, DSP, DTL, DTX4, DUSP1, DUSP16, DUSP3, DUSP4, DYNLT3, DYRK2, E2F2, E2F5, ECE1, ECHDC1, EEF1E1, EFCAB11, EFNA1, EGFLAM, EGR3, EHD3, ELF1, ELF3, ELL2, ELMO3, ELOC, ELOVL2, ELOVL5, EML1, EMP2, ENC1, EPB41L5, EPCAM, EPHA4, EPHX2, EPOR, EPS15L1, ERBB2, ERBB3, ERBB4, ERC2, ERCC6, ESRP2, F10, FAM107B, FAM13A, FAM167B, FAP, FARP1, FAT4, FBXL17, FBXO25, FEN1, FEZ2, FHIP2A, FKBP5, FLT4, FNBP1, FOS, FOXA1, FOXC1, FOXN3, FOXO3, FRMD6, FRS2, FSTL5, FTSJ3, FUT4, FZD8, G6PD, GAB1, GABRP, GAL3ST1, GALC, GALNT15, GATA2, GCHFR, GCLM, GDF10, GEMIN4, GGH, GINS3, GJA1, GJA4, GLCCI1, GLE1, GLG1, GLI2, GLIPR1L1, GLRB, GM2A, GNB1, GNG5, GPBP1L1, GPER1, GPR137B, GPR160, GPR55, GPRC5A, GRAMD1A, GRB10, GRB14, GREB1, GRHL2, GSK3A, GSTM5, H2AX, H3-3A, HACD1, HAUS6, HBP1, HEMGN, HES1, HEXIM1, HEY1, HHAT, HILPDA, HIVEP3, HMOX1, HOOK2, HOXA2, HOXC4, HOXD8, HS3ST3B1, HS6ST1, HSD17B3, HSP90AB1, HSP90B1, HSPA2, HSPA8, HSPB8, HTR6, HYAL2, ICAM1, ID1, ID2, ID3, IER3, IFIT1, IFNGR2, IGF1, IGFBP4, IGFBP5, IGSF1, IL1R1, IL23A, IL4, IL6ST, IMPA1, INHBB, INPP5J, INTS13, IP6K1, IPO7, IQGAP1, IRF6, IRS1, IRX5, ITGA3, ITGAE, ITGB3, JAG1, JARID2, JMJD1C, JPT1, JRK, JUNB, KCNA1, KCNB1, KCND2, KCNG1, KCTD15, KIF1A, KIF20B, KIF6, KIF9, KIFC3, KLF6, KLF9, L1CAM, LACTB, LAD1, LAGE3, LAMA3, LBR, LDLR, LDLRAD4, LEPR, LGALS9, LHFPL2, LIMK2, LIN52, LITAF, LMAN2L, LMCD1, LOX, LRATD1, LRP1, LRP5, LRP8, LRRFIP2, LTBP2, LTBR, LURAP1L, LY6E, LY6G6C, LYN, LYZ, MAL2, MAMLD1, MAN2A2, MAP2K6, MAP7D2, MAPK8IP1, MCM2, MCM3, MCM4, MCM5, MCM6, MDC1, MED13L, MGAT2, MICAL2, MKNK2, MKRN1, MLH3, MMP16, MOB3C, MOB4, MOSPD2, MPP3, MRAS, MSX2, MTCL1, MTCP1, MTERF4, MVK, MXD4, MYB, MYBL2, MYC, MYCBP, MYL5, MYO6, MYOF, N4BP1, N4BP2L2, NAALAD2, NAMPT, NANOS1, NARF, NAT1, NCF2, NCOA2, NCOA3, NCOA6, NCR3, NDRG1, NDUFS6, NEBL, NECAB3, NEDD4L, NF1, NFIA, NFIX, NFRKB, NHSL1, NIF3L1, NKAPL, NKX2-1, NME1, NOL4, NOL4L, NOP16, NOP56, NOSTRIN, NOTCH3, NPNT, NPY1R, NQO2, NR2C1, NR3C1, NRBP1, NRIP1, NSL1, NT5E, NTN4, OBI1, OLFM1, ONECUT1, PACSIN2, PADI3, PAFAH1B1, PAG1, PAK6, PARD3, PARP4, PARP6, PASK, PBRM1, PBX1, PCDH7, PCNA, PCTP, PDGFB, PDZRN3, PGAM2, PGR, PHB2, PHLDB3, PID1, PIK3C2B, PIK3R3, PINK1, PIP4K2A, PITX1, PIWIL2, PKD2, PKIB, PKMYT1, PLCB4, PLEKHA6, PLEKHF2, PLIN3, PLK2, PMAIP1, PMM2, PMP22, PNKD, PNRC1, POC1B, POGLUT3, POLA2, POLE2, POLR2K, POLR3K, POMP, PPIB, PPIF, PPM1K, PPM1L, PPP1R12A, PPP1R15A, PPP1R15B, PPP1R3C, PPP2R1B, PPRC1, PRDX4, PRICKLE2, PRKCE, PROKR1, PRSS23, PRSS8, PSD3, PSG9, PSMB2, PTGER3, PTGES, PTGR3, PTPN12, PTPRK, PVALB, PXYLP1, QTMAN, RAB11FIP3, RAB17, RAB27B, RAB2A, RAB31, RAB3GAP2, RAB3IL1, RAB40B, RAB6A, RAB9A, RABGEF1, RAD51B, RAD51C, RAP1GAP, RAPGEFL1, RARA, RASGRP1, RB1CC1, RBBP7, RBBP8, RBL2, RBPMS, RCAN3, RCL1, RCN2, RECQL4, REEP1, RELL1, RERG, RFC4, RFPL2, RFTN1, RFX5, RGS6, RHNO1, RHOB, RHOBTB1, RIN2, RIOX1, RND3, RNF150, RNF32, RNF43, RPS13, RPS4X, RPS6KA5, RUNX1, RXRA, RYBP, SACK1D, SALL2, SATB1, SBNO1, SCAMP3, SCN1B, SCNN1A, SDC4, SDS, SEC24D, SEC31A, SEC61A1, SELENOK, SEMA3C, SEMA3F, SERF1A, SERINC3, SERP1, SERPINA1, SERPINA12, SERPINA5, SERPINA6, SERPINB3, SERPINE1, SESN2, SET, SF3B6, SFI1, SFXN2, SFXN4, SGK1, SGK3, SH2D4A, SH3TC2, SHC2, SHLD2, SIAH1, SIAH2, SLC12A7, SLC13A4, SLC1A2, SLC1A6, SLC22A15, SLC25A21, SLC25A42, SLC26A2, SLC29A1, SLC2A9, SLC30A7, SLC35A1, SLC35A3, SLC35C1, SLC35F5, SLC37A1, SLC38A1, SLC40A1, SLC43A2, SLC49A3, SLC67A2, SLC7A5, SLC7A8, SLIT2, SLK, SMAD1, SMAD3, SMAD6, SNED1, SNRPA, SNRPA1, SNRPE, SNRPN, SNTB1, SNUPN, SNX13, SNX24, SNX4, SORBS3, SOS2, SOX9, SP1, SP6, SPAG11B, SPCS2, SPCS3, SPDEF, SPIRE2, SPRED1, SPRY1, SPTSSA, SQOR, SRGAP3, SRSF1, SRSF10, SRSF2, SSBP2, SSR3, SSX4, ST6GAL1, STBD1, STC1, STC2, STK16, STK3, STRA6, STX2, SYNGR3, SYNPO2, SYNPO2L, SYTL2, SYTL4, SYTL5, TAC3, TAF2, TASOR2, TBC1D19, TBCA, TBX3, TCP11L1, TEC, TENM2, TFAP2B, TFAP2C, TFF1, TFF3, TFPI2, TGFB2, TGFB3, TGFBR2, TGIF2, THBD, THBS1, THOC5, THSD4, THY1, TIAM1, TIMM17A, TIMP1, TJP2, TM4SF18, TMED2, TMEM117, TMEM140, TMEM150A, TMEM163, TMEM164, TMEM245, TMEM258, TMEM37, TMF1, TMSB4Y, TMTC2, TNFRSF11B, TNFSF10, TNNI1, TNRC6C, TOB1, TOP2A, TPBG, TPD52L1, TPM1, TPPP2, TRA2B, TRAF3, TRAM2, TRAPPC10, TREM2, TRIM14, TRIM2, TRIM24, TRIM44, TRPC1, TSC22D1, TSC22D3, TSKU, TSPAN5, TSPAN7, TSPY1, TTC17, TTC39A, TTLL12, TUBA1A, TUBA4A, TUBB, TUBD1, UBA7, UBE2C, UBIAD1, UBL5, UBR7, UGCG, UGGT1, UQCRQ, USP30, VEGFA, VEZT, VGLL3, VPS13C, WIPF1, WNK1, XBP1, XKR8, XRCC3, YME1L1, YPEL2, YPEL5, YWHAH, ZBTB40, ZBTB43, ZCCHC3, ZDHHC22, ZFAND5, ZFP36L2, ZFP90, ZHX1, ZHX2, ZMIZ1, ZNF143, ZNF169, ZNF174, ZNF217, ZNF280B, ZNF292, ZNF3, ZNF367, ZNF451, ZNF532, ZNF579, ZNF629, ZNF662, ZNF680, ZNF703, ZNF704, ZNRF1, ZNRF3, ZSCAN29, ZSWIM5, ZWILCH
Column: 1755-8794-4-41-S3.XLS-Sheet2-Unnamed_1
Caption: [21] and, MCF7 and Ishikawa cells (Thomsen et al. unpublished data); Additional Files 2, **3**  Additional file 3E2 responsive genes from T47D cells. List of estrogen responsive genes identified from T47D cells by Lin et al [20] are presented in this file  Click here for file

Genes (1393): AACS, AAMDC, ABCC5, ABCE1, ABCG1, ABHD17A, ABHD2, ABHD3, ABHD4, ACADVL, ACAP2, ACBD5, ACKR3, ACO2, ACP6, ACTN4, ADAT1, ADD3, ADGRB2, ADGRG1, ADO, ADRA2C, ADSS1, ADSS2, AFF1, AFF4, AGAP1, AGFG1, AGGF1, AGPAT5, AGR2, AHNAK, AHSA1, AK3, AKAP1, AKAP8L, ALAS1, ALG10B, ALG13, ALG6, AMACR, AMD1, AMMECR1, ANAPC2, ANK3, ANKRD13A, ANKRD13C, ANLN, ANP32E, ANXA6, ANXA9, AOX1, AP1G1, AP1M2, AP1S3, AP2A2, AP3D1, AP3M1, APC, API5, APOBEC3B, APPBP2, ARCN1, ARFIP1, ARHGEF18, ARID4B, ARID5A, ARL4D, ARL5A, ARMC1, ARNT2, ASB13, ASCC3, ASF1A, ASF1B, ASS1, ATAD2, ATF1, ATF4, ATG4B, ATL2, ATOSB, ATP2A2, ATP2C2, ATP5F1E, ATP5PB, ATP6V0A1, ATP6V1C1, ATRAID, AURKA, AVPI1, B3GALNT1, B3GALT4, BAD, BAG5, BAG6, BAK1, BAMBI, BAP1, BARD1, BASP1, BATF, BAZ1B, BAZ2B, BCAS1, BCAS2, BCAS4, BCL2L1, BCL7C, BCL9L, BCR, BEX4, BHLHE40, BMF, BMI1, BMP4, BMP7, BPIFB1, BRCC3, BRD9, BRI3, BRI3BP, BSCL2, BTBD2, BTD, BTF3L4, BTG1, BYSL, C19orf33, C1orf210, C21orf91, C2CD5, C9orf40, CA12, CA2, CALHM2, CALM1, CALU, CAMK2G, CAMK2N1, CAND1, CAPN1, CAPN12, CAPS, CARM1, CASP9, CBLN3, CBR3, CBX3, CBX5, CBX6, CC2D1B, CCDC14, CCDC170, CCDC25, CCDC28A, CCDC47, CCDC51, CCDC74B, CCM2L, CCNA2, CCNB2, CCND1, CCNE2, CCNG2, CCPG1, CCT5, CD164, CD63, CD81, CD99L2, CDC42EP4, CDC6, CDCA4, CDCA5, CDCA7, CDH26, CDH3, CDK5RAP2, CDK7, CDKN2C, CDT1, CDV3, CEBPZ, CENPH, CENPI, CENPL, CENPU, CEP55, CERK, CERS2, CFD, CGN, CHD3, CHD9, CHML, CHMP2A, CHST6, CHUK, CIRBP, CIZ1, CKAP5, CKS1B, CLBA1, CLCA2, CLCN7, CLDN7, CLDN9, CLIC1, CLPP, CLSTN1, CLTC, CLU, CMC2, CMPK1, CMSS1, CNDP2, CNOT8, CNP, CNPY2, COA7, COCH, COL5A3, COL9A2, COMT, COPS4, COPS8, COQ4, COQ5, COQ6, COX4I1, COX6B1, COX7A2L, COX7C, COX8A, CPSF6, CRIP2, CRIP3, CRTC2, CRY2, CRYZ, CSDE1, CSE1L, CSNK1D, CSNK1G3, CSPG5, CSRNP1, CSTF3, CTDSP2, CTNNAL1, CTNNBL1, CTNND2, CTPS1, CTR9, CTSA, CTSF, CTSH, CTSL, CUEDC1, CUEDC2, CUL4B, CUTA, CXCL12, CXCL16, CYB561D1, CYB5R1, CYCS, CYP1A1, CYP21A2, CYP4B1, CYTH2, CYTH3, DAG1, DBP, DCAF11, DCBLD2, DCK, DCLRE1B, DCPH1, DCTN1, DDAH1, DDAH2, DDB1, DDIT4, DDR1, DDT, DDX10, DDX20, DDX21, DDX46, DDX55, DEAF1, DEGS2, DEK, DENR, DEPTOR, DGKD, DHCR24, DHFR, DHRS1, DHRS3, DHTKD1, DHX15, DHX33, DKC1, DLD, DLG3, DNAJA1, DNAJB14, DNAJB2, DNAJB6, DNAJC12, DNAJC15, DNAJC2, DNAJC4, DNAJC9, DNASE2, DNMT1, DNTTIP1, DOK7, DOP1B, DPF2, DPM1, DPP7, DPY19L3, DSCAM, DSN1, DTL, DUSP3, DYNC1I2, DYNLRB2, DYRK1A, E2F7, ECE2, ECH1, ECHDC2, EEF1E1, EFNA1, EFNB2, EIF1AX, EIF3F, EIF3G, EIF3I, EIF4G2, EIF5, EIF5B, ELAVL1, ELF1, ELF3, ELOB, ELP2, EMC2, EMC3, EMP2, ENOPH1, ENTREP3, EPAS1, EPHA1, EPN3, ERMP1, ERP29, ESCO1, ETF1, EXOC2, EXOC4, EXOC5, EXOSC9, EXT1, F11R, FAAH, FABP3, FADS1, FADS3, FAM110B, FAM117A, FAM131A, FAM217B, FAM219B, FAM241A, FAM43A, FAM53B, FAM53C, FAM89B, FAM8A1, FANCA, FANCG, FANCI, FANCL, FAXDC2, FBH1, FBLIM1, FBP1, FBXL12, FBXL3, FBXO30, FBXO5, FBXO6, FBXW4, FCSK, FDX1, FEN1, FEZ1, FGF13, FH, FHL1, FIGNL1, FIRRM, FJX1, FKBP3, FKBP4, FKBP5, FKBPL, FLCN, FLNA, FMNL1, FNBP1, FNDC3A, FOS, FOXB1, FOXP4, FRAT1, FTL, FUT8, FXR1, FXYD6, FYTTD1, FZD2, FZD7, G2E3, G3BP1, G3BP2, GAA, GABARAP, GAK, GALE, GALM, GALNT1, GALNT10, GALNT6, GALT, GART, GAS2L1, GATA2, GBE1, GDF15, GDI2, GDPD1, GDPD3, GEM, GEMIN5, GET1, GET4, GFPT1, GFRA1, GFRA4, GGCT, GGNBP2, GINS1, GINS3, GIPC1, GLDN, GLIS2, GLO1, GMFB, GMNN, GMPS, GNA13, GNG10, GNPNAT1, GOLGA7, GORAB, GORASP2, GPALPP1, GPANK1, GPATCH4, GPD1L, GPD2, GPER1, GPHN, GPN2, GPN3, GPNMB, GPR108, GPR137B, GPRC5C, GRB7, GREB1, GRHL1, GRHPR, GRINA, GSN, GSTP1, GTF2F1, GTF2IRD1, GTF3C6, GTPBP10, GTPBP4, GUSB, H2AC25, H2AZ1, H3C11, H4C14, H4C9, HACD2, HACL2, HADH, HAUS4, HCK, HDAC2, HDAC5, HDDC2, HDHD3, HEBP2, HELLS, HELZ2, HERPUD1, HES1, HEXA, HEY2, HID1, HIF1A, HILPDA, HINFP, HIP1R, HLA-A, HLA-B, HLA-G, HM13, HMCN1, HMGB1, HMGB2, HMGCL, HMGCR, HNRNPA2B1, HNRNPAB, HNRNPDL, HNRNPH1, HNRNPH2, HNRNPM, HNRNPR, HNRNPU, HNRNPUL1, HPRT1, HSD17B1, HSF1, HSF2, HSP90AA1, HSP90AB1, HSP90B1, HSPA8, HSPA9, HSPD1, HSPG2, HSPH1, IARS1, ID1, ID3, IDH3A, IDS, IER2, IFI27, IFI35, IFI6, IFITM1, IFITM3, IFRD1, IGDCC3, IGF1R, IGFBP4, IKBKG, IL1R1, IL34, IL4R, ILF2, IMMT, INAVA, INF2, INHBB, INPP5A, INPPL1, INTS13, INTS7, IQSEC1, IRF1, IRF7, IRF9, IRX2, IRX4, ITGA3, ITPKC, IVNS1ABP, JAK1, JDP2, JUN, JUNB, JUP, KAT5, KDF1, KDM3A, KHNYN, KIAA0319L, KIAA1217, KIDINS220, KIF11, KIF2A, KIF5B, KLB, KLF4, KLF7, KLHDC2, KLHDC9, KLK11, KNTC1, KPNB1, KRT7, KRT80, L1CAM, LAMB2, LAMTOR1, LARP6, LBR, LCLAT1, LCN2, LDHA, LDLR, LGALS3BP, LHFPL2, LIG1, LIMK2, LITAF, LMBR1, LMCD1, LMNA, LMNB1, LRATD1, LRP10, LRP8, LRPPRC, LRRC8A, LRRFIP2, LSR, LTBR, LUC7L, LYPD1, LYPLA1, LYRM2, MACF1, MACIR, MACROD1, MAD2L1BP, MAEA, MAF1, MAFK, MALL, MANEAL, MAP2K2, MAP4K3, MAP7D1, MAPK1, MAPK3, MAPK9, MAPKAPK2, MAPKAPK5, MASTL, MB, MBOAT1, MCM2, MCM3, MCM4, MCM6, MCM7, MCMBP, MCMDC2, MDH1, MED13, MED6, MELK, MEST, METAP2, METRN, METRNL, MFN1, MGST2, MICALL1, MICALL2, MICB, MID1IP1, MIDEAS, MIS12, MISP, MKNK2, MLH3, MMEL1, MNAT1, MOB4, MORN1, MPND, MPPED2, MREG, MRPL15, MRPL19, MRPL3, MRPL36, MRPL39, MRPS35, MRTFB, MSH2, MSH6, MSX2, MTHFD1, MTHFR, MTR, MTSS1, MUL1, MVP, MXD4, MYADM, MYC, MYCBP, MYCL, MYEF2, MYH10, MYH14, MYO1C, MYO5C, MYOD1, MYOF, MZT2A, N4BP3, NAA15, NAA25, NAA35, NAA50, NACA, NAE1, NAGK, NANP, NAP1L1, NAP1L2, NCAPD2, NCAPG, NCAPG2, NCAPH, NCKAP1, NCOA4, NDC1, NDC80, NDRG1, NDRG2, NDUFB11, NEB, NEDD9, NEK4, NETO2, NGLY1, NHERF1, NHS, NIFK, NIP7, NKRF, NLRP2, NMB, NMD3, NME1, NOC3L, NOL11, NOLC1, NOP16, NOP58, NOTCH3, NPLOC4, NPM1, NPY1R, NQO1, NR4A2, NRAS, NRCAM, NRIP1, NSD2, NSF, NSMCE2, NT5C2, NT5C3A, NUAK2, NUCB1, NUDT21, NUDT5, NUMA1, NUP153, NUP155, NUP160, NUP35, NUP54, NUP62, NUP88, NXT2, NYNRIN, OAS1, OASL, OAZ3, OBSL1, OGFOD1, OGT, OR7C1, ORAI3, OS9, OSGIN1, OSMR, OXNAD1, OXR1, PABIR2, PAICS, PALM, PARL, PARP12, PARP16, PARP2, PARPBP, PAWR, PBK, PCDH10, PCGF3, PCID2, PCK2, PCNP, PCP4, PCSK1N, PCYT2, PDCD4, PDE7A, PDHX, PDLIM1, PDS5A, PDXK, PEX14, PEX6, PFDN2, PFKFB3, PFKM, PGCKA1, PGGT1B, PGLS, PHC2, PHETA1, PHF1, PHF10, PHLDA1, PHLDA3, PI4K2A, PIAS3, PICK1, PIERCE1, PIGW, PIK3R3, PIK3R4, PIM1, PINK1, PITPNM1, PJA2, PKDREJ, PKIB, PKIG, PKMYT1, PKN1, PLCB1, PLEC, PLEKHA6, PLEKHM2, PLLP, PLOD2, PLP2, PLSCR3, PLXNB2, PMAIP1, PMEPA1, PNKD, PNKP, PNPLA4, PNPLA8, POC1B, POLA1, POLA2, POLL, POLR1B, POR, PPA1, PPAN, PPARG, PPCS, PPID, PPIE, PPIF, PPIL2, PPL, PPP1CB, PPP1CC, PPP1R13L, PPP1R8, PPP2CA, PPP2R2A, PPP3CA, PPP4R3B, PPP6R3, PPT1, PRC1, PRDX5, PRKAR2B, PRKCSH, PRMT2, PRPF18, PRR15, PRR15L, PRRT3, PSAP, PSIP1, PSMA3, PSMC6, PSMD14, PSMD6, PTBP3, PTGES3, PTK6, PTP4A2, PTPN11, PTPN23, PURA, PURB, PUS1, PUS7, PXN, PYCR2, PYROXD2, RAB10, RAB17, RAB18, RAB1A, RAB21, RAB24, RAB26, RAB35, RAB3D, RAB3IP, RAB43, RAB4A, RAB4B, RAB6A, RAB8A, RAB9A, RAC3, RACGAP1, RAD21, RAD23B, RAD54B, RALB, RALGDS, RAN, RAP1GAP, RAP1GAP2, RAPH1, RARA, RASAL1, RASD1, RB1, RB1CC1, RBM10, RBM18, RBM8A, RBMX, REEP1, REG4, RERG, RET, RETSAT, REV1, RFC3, RFC4, RFC5, RFWD3, RFX1, RFX5, RGPD5, RHBDD2, RHBDD3, RHOBTB3, RHOC, RHOV, RIMBP2, RINT1, RIOK2, RIPOR1, RLN2, RMI1, RMI2, RMND1, RNASE4, RNASEH2C, RND1, RNF138, RNF208, RNF41, RNGTT, RPE, RPL36AL, RPL9, RPRM, RPUSD2, RRAGC, RRAGD, RRBP1, RRM1, RRM2, RRS1, RSL1D1, RSRC1, RTCA, RTL5, RXRA, RXRB, S100A14, S100A4, S100P, SACK1H, SAMD1, SAT1, SAT2, SAXO6, SCAF11, SCAMP4, SCML2, SCN1B, SCNN1A, SCUBE2, SCYL2, SDC4, SDF4, SDHA, SEC16A, SEC63, SEH1L, SEMA3F, SEMA4B, SENP1, SEPHS1, SERBP1, SERHL2, SERP1, SERPINB1, SERTAD3, SESN2, SETD7, SETX, SEZ6L2, SFXN2, SGCG, SGK1, SGK3, SGSM2, SH2D3A, SH3BP4, SH3BP5, SHC2, SHCBP1, SHLD2, SHQ1, SIAH2, SIGIRR, SIGLEC15, SIL1, SIRT2, SLBP, SLC12A7, SLC16A2, SLC16A7, SLC17A5, SLC20A1, SLC22A5, SLC25A23, SLC25A24, SLC25A29, SLC25A32, SLC25A38, SLC25A40, SLC26A2, SLC2A10, SLC30A5, SLC30A6, SLC35C1, SLC35H1, SLC38A2, SLC39A6, SLC43A2, SLC4A2, SLC5A6, SLC67A1, SLC6A14, SLC6A8, SLC71A2, SLC7A1, SLC7A2, SLC9A1, SLC9A8, SLU7, SMARCA5, SMC1A, SMG7, SMS, SNRPC, SNW1, SNX17, SNX33, SNX5, SOX3, SOX9, SP1, SP2, SP3, SPAG4, SPAG5, SPATS2L, SPIN3, SPINT1, SPRY1, SPTSSA, SPTY2D1, SQOR, SQSTM1, SRD5A3, SREBF1, SRM, SRP72, SRPRB, SRPX, SRSF2, SSB, SSH3, SSR1, SSR4, ST14, ST3GAL1, STAM, STARD13, STBD1, STC2, STIL, STK10, STK17A, STK24, STMN1, STOML2, STRA6, STRAP, STS, SUB1, SUCLA2, SUMF1, SUN2, SUPT16H, SUPT4H1, SURF1, SUSD6, SUZ12, SYAP1, SYNCRIP, SYNGR3, SYTL4, TACC2, TAF9, TAPBP, TASOR2, TAX1BP3, TBC1D2, TBCA, TBK1, TBPL1, TBX2, TCEA1, TCEAL4, TCERG1, TCF19, TCP1, TCTA, TEAD3, TECR, TENT5B, TEX10, TEX2, TFE3, TFF1, TFRC, TGFA, TGFBI, THAP12, THNSL1, THSD4, TIFA, TIMM44, TIMP1, TIMP3, TINF2, TIPARP, TIPIN, TJP1, TJP2, TLCD1, TLE2, TLE3, TMC4, TMC6, TMCC1, TMED3, TMEM123, TMEM132A, TMEM135, TMEM140, TMEM164, TMEM187, TMEM39B, TMEM43, TMEM64, TMEM70, TMEM9, TMOD3, TMPO, TMPRSS4, TMSB4X, TMX1, TNFAIP1, TNFAIP2, TNFRSF10C, TNIP1, TNPO1, TNPO2, TOMM20, TOMM40, TOMM7, TOP2A, TOR1AIP1, TOX2, TP53INP2, TPBG, TPCN1, TPD52L1, TPST2, TPX2, TRA2A, TRA2B, TRAF4, TRAFD1, TRIB3, TRIM16, TRIM26, TRMT10C, TRPS1, TSC22D1, TSC22D3, TSC22D4, TSPAN1, TSPAN13, TSPAN15, TSPYL2, TSPYL5, TTC27, TTF1, TTF2, TTI1, TUBB3, TUFT1, TUG1, TUSC1, TWF1, TWNK, TWSG1, TXNIP, TXNRD1, TYMS, UAP1L1, UBALD2, UBB, UBE2C, UBE2I, UBE2L6, UBE2NL, UBE2T, UBE2V2, UBQLN1, UBR5, UBR7, UBXN4, UBXN6, UCHL5, UCK2, UCP2, UGCG, UGDH, UGGT1, UGT1A1, UNG, UPF1, UPK1A, USF2, USP11, USP15, USP32, USP8, VAMP3, VAMP5, VEGFB, VEZF1, VPS18, VPS26A, VPS33B, VPS35, VPS37A, VPS72, VRK2, VRK3, WAC, WASF2, WASHC4, WBP11, WBP1L, WDR1, WDR13, WDR3, WDR54, WDR75, WFDC11, WNK2, WWC1, WWP1, XBP1, XPOT, XRCC1, YBX1, YIPF3, YPEL2, YTHDC1, YTHDF2, YTHDF3, YWHAB, YWHAH, YWHAQ, ZBTB24, ZBTB38, ZBTB41, ZBTB45, ZBTB46, ZBTB48, ZC3H12A, ZC3H14, ZC3H15, ZC3H8, ZDHHC16, ZDHHC7, ZFAND3, ZFP1, ZFP36L1, ZFYVE1, ZFYVE19, ZGPAT, ZKSCAN1, ZMAT5, ZMPSTE24, ZMYM3, ZMYND11, ZNF106, ZNF12, ZNF184, ZNF230, ZNF239, ZNF263, ZNF282, ZNF296, ZNF394, ZNF430, ZNF467, ZNF500, ZNF547, ZNF574, ZNF579, ZNF580, ZNF600, ZNF680, ZNF784, ZNF83, ZNFX1, ZNG1A, ZNHIT1, ZNHIT6, ZNRF1, ZSCAN21, ZWILCH, ZWINT
Column: 1755-8794-4-41-S2.XLS-pdf-Unnamed_1
Caption: were intersected with estrogen-responsive genes from 4 estrogen-responsive human cancer cell lines [T47D cells [**2**]  Additional file 2E2 responsive genes from MCF7 cells. List of estrogen responsive genes identified from MCF7 cells by Carroll et al [21] are presented in this file  Click here for file

Genes (1510): A1BG, ABCA7, ABCC3, ABHD13, ABHD6, ABHD8, ABTB1, ACAA2, ACACB, ACAP1, ACOT11, ACOX1, ACOX2, ACSL4, ACTA2, ACTR2, ACVR1C, ACYP2, ADAM15, ADAMTS5, ADCY3, ADD1, ADD3, ADGRF1, ADORA2B, ADPRH, AFAP1L2, AFF3, AFP, AGAP3, AGAP4, AGO1, AGO2, AGPAT3, AGPAT4, AGPS, AHCYL1, AHNAK, AKAP10, AKAP14, AKAP5, AKT1S1, AKT2, ALDH5A1, ALDH7A1, ALPG, ALPP, AMACR, AMBP, AMOTL1, AMZ2, ANAPC5, ANKIB1, ANKRD10, ANKRD13D, ANKRD17, ANKRD36B, ANKRD6, ANKS1B, ANO1, ANP32A, ANTXR1, ANTXR2, ANXA3, ANXA4, ANXA6, AP1AR, AP1S1, AP1S3, AP3D1, AP5Z1, APBA2, APBB2, APH1A, AQP7, AR, ARG2, ARHGAP1, ARHGAP35, ARHGDIA, ARHGEF10, ARHGEF11, ARHGEF25, ARHGEF39, ARHGEF7, ARID5B, ARL4C, ARL6IP6, ARMCX4, ARNT2, ARSB, ARSD, ASAP2, ASPHD1, ASXL1, ATG7, ATP10D, ATP13A3, ATP1A2, ATP2A2, ATP2B4, ATP6V1B1, ATP6V1E2, ATP9A, ATP9B, ATXN7, ATXN7L1, B3GALT6, B3GLCT, B3GNT7, B4GALT1, B4GALT6, BACE1, BAG5, BATF, BAZ2A, BBS1, BBS2, BBS9, BCL2L1, BCL2L15, BCORL1, BCR, BDH1, BFSP2, BHLHA15, BLTP1, BLTP3A, BLZF1, BMF, BOLA2, BPIFB2, BPTF, BRD2, BRD4, BRD8, BRI3BP, BRSK1, BSCL2, BTBD9, BTC, BTD, BTN2A1, BTN2A2, BTN3A2, C11orf52, C12orf56, C1orf53, C3orf52, C6orf118, C6orf47, C6orf62, C7orf33, CA12, CA2, CABLES1, CACNA1C, CACNA1I, CADM3, CALCOCO2, CALCRL, CALM1, CALML4, CAMK2G, CAMK2N1, CANT1, CAPN13, CAPN15, CAPN7, CAPS, CARMIL1, CASP2, CAST, CAT, CAVIN1, CBR4, CBX6, CCDC112, CCDC117, CCDC124, CCDC136, CCDC171, CCDC39, CCDC40, CCDC66, CCDC73, CCDC82, CCDC97, CCL25, CCL27, CCN1, CCN2, CCN4, CCNA1, CCNB1IP1, CCND1, CCND2, CCNDBP1, CCNYL1, CCSAP, CD24, CD59, CD6, CD84, CD99L2, CDC25A, CDC42, CDC42SE2, CDCA2, CDCA7, CDH23, CDH6, CDK3, CDK5R1, CDKN1C, CDV3, CEACAM3, CEBPZ, CELF1, CELSR1, CEMIP2, CENPP, CENPU, CEP350, CERK, CERT1, CFAP100, CFAP92, CGN, CGNL1, CHAF1A, CHD2, CHD4, CHFR, CHMP1B, CHMP4A, CHMP4C, CHRDL1, CHRM3, CHST15, CHST6, CILP, CIP2A, CIRBP, CITED2, CITED4, CKB, CKLF, CLDN1, CLEC12A, CLGN, CLIC4, CLIC6, CLINT1, CLN5, CLU, CLYBL, CNIH4, CNN3, CNOT1, CNOT9, CNTLN, CNTN1, CNTNAP2, COL11A2, COL12A1, COL1A1, COL1A2, COL26A1, COL27A1, COL3A1, COL4A5, COL5A1, COL6A1, COL9A1, COLEC11, COLGALT1, COMMD5, COMP, COPA, COQ8B, COQ9, CORO1A, CORO2A, CPEB3, CPM, CPQ, CPVL, CR1, CRACD, CRCP, CREB3L2, CREB3L4, CRISPLD2, CRKL, CRLF1, CRYAA, CSNK1G1, CSNK2A1, CSPG5, CSPP1, CSTB, CTNND2, CTSA, CTSL, CTTN, CUEDC1, CWC25, CYGB, CYP1A1, CYP21A2, CYP26B1, CYP2B6, CYP4V2, CYTH3, DAGLA, DAPK3, DAZAP1, DBF4B, DBNDD1, DBT, DCAF16, DCAF7, DCBLD2, DCLRE1A, DCST2, DDIT4, DDX17, DDX3X, DDX42, DEGS2, DENR, DEPTOR, DESI2, DGCR2, DHRS3, DHX33, DHX34, DHX9, DIAPH1, DIP2A, DIS3, DIS3L2, DKK3, DLG5, DLX5, DMAC2L, DMD, DMRT2, DMRT3, DNAH3, DNAH7, DNAJB5, DNAJC1, DNAJC10, DNAL4, DOCK7, DOK7, DPYSL2, DRP2, DSC2, DSEL, DST, DYRK1A, EAF2, ECEL1, ECHDC1, EFEMP1, EFHC1, EGFL6, EGFR, EGLN2, EGR2, EGR3, EHF, EIF4EBP2, EIF4G1, ELAC1, ELAPOR2, ELAVL1, ELF1, ELOVL2, EMC1, EML4, EMP1, EMP2, ENKUR, ENPP4, ENSA, ENTPD7, ENTREP3, ENY2, EOLA1, EPB41L2, EPB41L4A, EPB41L4B, EPHA4, EPOR, EPRS1, EPS8L2, ERBB2, ERGIC1, ESPN, ESR1, ETNK1, ETS2, ETV5, EXOC7, EXOG, EXOSC3, EXPH5, EXT1, EYA2, EZR, F2R, FAAH2, FABP3, FAF2, FAM107A, FAM117B, FAM131A, FAM151A, FAM167B, FAM20C, FAM43A, FAM76A, FAN1, FANCA, FANCD2, FAR1, FARP1, FARS2, FAT2, FAXDC2, FBLN1, FBN1, FBP1, FBXL17, FBXO42, FBXW11, FCGR1A, FER, FERMT2, FGD4, FGF12, FGF13, FGF18, FGFR2, FGFRL1, FKBP10, FKBP15, FMNL3, FMR1NB, FN1, FNDC3A, FNDC3B, FNTB, FOLH1, FOXD1, FOXJ3, FOXN3, FOXO3, FPGT, FRAS1, FRMD4A, FSTL1, FUS, FUT1, FUT4, FZD3, G0S2, GADD45B, GALNT10, GALNT18, GAPDHS, GARIN4, GAS1, GAS6, GASK1A, GATA3, GATAD2A, GCNA, GCNT3, GDPD3, GDPD5, GEMIN8, GGT1, GGT5, GGTA1, GHR, GJB1, GJB4, GJC1, GLRX, GLS, GLT8D1, GLT8D2, GLTP, GLUD2, GM2A, GMEB1, GMFG, GNA13, GNAQ, GNAZ, GNB1L, GNG12, GNMT, GNPTAB, GNPTG, GOLGA8A, GOLT1A, GOSR1, GPAT3, GPC6, GPHRA, GPR107, GPR161, GPR180, GPR85, GPRC5B, GPRC6A, GREB1, GRHL3, GRK3, GRK4, GSDMD, GSDME, GSTA1, GSTT2, GTF2F1, GTF2I, GTPBP10, GTSE1, GULP1, GXYLT1, H2AC11, H2BC17, HACD2, HACD4, HADHB, HAUS4, HAUS6, HAUS8, HBA1, HECTD4, HEG1, HELLS, HELZ2, HERC2, HES1, HES2, HEXD, HGD, HGFAC, HIC1, HIC2, HIF3A, HIPK2, HLA-A, HLA-B, HLA-C, HLA-DMB, HLA-DRB4, HLA-E, HLA-F, HMGA2, HMGCS1, HMGN5, HNRNPU, HOXA11, HOXA5, HOXA9, HP1BP3, HPN, HPRT1, HPSE, HR, HRK, HS6ST1, HSD11B2, HSF1, HSP90B1, HSPA12A, HSPB7, HSPBAP1, HUWE1, IBA57, ICA1, IDI2, IER2, IFT20, IGF2BP2, IGFBP3, IGFBP5, IGFBP7, IKZF5, IL15, IL17B, IL17RD, IL17RE, IL1R1, IL6ST, ILF3, ILRUN, IMMP2L, INIP, INPP5B, INTS6, IP6K3, IQGAP1, IQGAP3, IQSEC2, IRAK4, IRF6, IRS2, ISM2, ITGA6, ITGB1, ITGB2, ITGB3, ITM2A, ITPKB, ITPR2, ITPR3, JAG1, JUN, JUND, KANK2, KCND1, KCNE3, KCNJ1, KCNJ12, KCNJ5, KCNK13, KCNMB4, KCTD1, KCTD12, KCTD20, KCTD5, KCTD6, KDM2A, KDM4A, KIAA0930, KIAA1217, KIAA1549, KIAA1614, KIDINS220, KIF13B, KIF1A, KIFBP, KISS1R, KLC1, KLF12, KLF13, KLF2, KLF6, KLHDC7A, KLHL1, KLHL15, KLHL24, KLHL27, KLK4, KLRG2, KMT2C, KMT5A, KMT5C, KPNA3, KPNA5, KPNB1, KRAS, KRIT1, KRR1, KRT17, KRT31, KRT7, KRT80, L1CAM, LAG3, LAMB1, LAMB3, LARP4B, LATS2, LCAT, LCMT2, LCN2, LEMD1, LGR5, LHX6, LIMK1, LIMK2, LMNTD2, LNPK, LPGAT1, LRATD2, LRCH4, LRIG3, LRRC27, LRRC36, LRRC40, LRRC46, LSM12, LSM14B, LTBP1, LTBP2, LUZP1, LY6G5B, LYRM7, MAD1L1, MAGEA10, MALT1, MAN2C1, MAP2, MAP2K5, MAP4K5, MAP7D2, MAPK8IP1, MAPK8IP2, MAPRE3, MARCKS, MARF1, MARK2, MARVELD3, MB21D2, MBNL1, MBP, MCAM, MCCC1, MCM4, MCTP1, MDK, MDM2, MED1, MED26, MEDAG, MEF2A, MEGF10, MEGF9, MEOX1, METTL15, METTL17, METTL21A, METTL22, METTL8, MFAP3L, MFGE8, MGAT2, MGAT5, MGP, MGST1, MIA3, MINDY2, MIXL1, MLPH, MMP14, MMP17, MMP7, MNS1, MOB1A, MORN5, MPC1, MPHOSPH9, MPIG6B, MR1, MREG, MRPL30, MRPL35, MRTFA, MSMB, MSRB3, MT1X, MTA2, MTA3, MTARC2, MTCH2, MTHFR, MTMR1, MTSS1, MUC20, MUCL3, MXD4, MXRA5, MYCN, MYEOV, MYLK, MYOF, MYORG, MYRF, MYSM1, MYT1, MZT2B, NAA15, NAB1, NANOS1, NAP1L4, NAPEPLD, NAV2, NAV3, NBL1, NBPF1, NBPF3, NCAPG, NCF1, NCOA3, NCR2, NDE1, NDFIP1, NDP, NDRG4, NDST1, NDUFB7, NDUFS1, NEBL, NEDD9, NELFB, NENF, NEUROD1, NF1, NF2, NFE2L2, NFIC, NFIX, NFKBID, NFX1, NHERF1, NHSL1, NID1, NIPAL1, NIPAL3, NLK, NLRP1, NME1, NMNAT1, NOCT, NOL3, NOL4L, NOL6, NOP56, NOTCH3, NPAS3, NPBWR1, NPHP4, NPPC, NR2F6, NR3C1, NR3C2, NREP, NRG1, NRIP1, NRTN, NSD2, NSD3, NSMAF, NSUN4, NT5C2, NT5M, NTN3, NTNG1, NTSR1, NUAK2, NUCKS1, NUDCD1, NUDT12, NUDT14, NUF2, NUMA1, NUP188, NUP210, NUP43, OBP2B, OBSCN, OCIAD2, OGDH, OGT, OLFM1, OLFML3, OLIG2, OPN1SW, OPRK1, OR2K2, OR7A17, OSBP2, OSBPL10, OSBPL1A, OSBPL3, OSGIN1, OTOR, OXCT2, P2RX1, P2RX5, P3H2, PABPN1, PAFAH1B1, PAFAH2, PALM, PAPSS2, PAQR5, PAQR8, PARM1, PARP3, PAX8, PAXBP1, PBLD, PBRM1, PBX2, PBXIP1, PCBD2, PCBP2, PCBP3, PCDH1, PCDH9, PCDHB12, PCDHB9, PCGF3, PCGF5, PCNX3, PCYT1B, PDCD7, PDE11A, PDE4DIP, PDE7B, PDGFA, PDIA3, PDLIM7, PDPK1, PDXK, PEG10, PELI1, PEX5, PF4, PGAM5, PGAP1, PGM3, PGM5, PGR, PHC1, PHF20, PHKA2, PHYH, PHYHD1, PIAS2, PIGL, PIK3C3, PIK3R3, PIK3R5, PIM1, PIP4K2B, PIP5K1A, PITPNM2, PKNOX1, PKP3, PLA2G2A, PLA2G2E, PLAC8L1, PLAGL1, PLEC, PLEKHA2, PLEKHA7, PLEKHB2, PLEKHG4, PLK2, PLN, PLPP3, PNISR, PNMA2, PNPLA3, PNPLA8, POFUT2, POLDIP3, POLH, POLK, POLR1G, POLR3GL, POLRMT, PPA2, PPARA, PPARGC1A, PPFIBP2, PPIL6, PPL, PPM1H, PPP1R10, PPP1R14C, PPP1R7, PPP1R9A, PPP2R1B, PPP2R2C, PPP2R5C, PPP3CC, PPP4R3B, PRB1, PRCP, PRDM11, PRDM2, PRIM2, PRKAR1B, PRKAR2A, PRKCH, PRMT2, PROM1, PROM2, PRPF4, PRR5, PRRC2C, PRSS16, PRSS21, PRSS22, PRSS23, PRUNE1, PSEN2, PSENEN, PSKH1, PSMB5, PSMD14, PSME4, PSTK, PSTPIP2, PTBP2, PTEN, PTGER1, PTGER3, PTGFRN, PTP4A1, PTP4A2, PTPN11, PTPN12, PTPN20, PTPN5, PTPN9, PTPRJ, PTPRK, PTTG1IP, PVR, PWWP2A, PXDC1, PXK, QKI, QSOX1, RAB33B, RAB35, RAB3B, RAB3D, RAB5C, RABGAP1L, RABGEF1, RABL6, RAC1, RAD50, RANBP9, RAP1GAP, RAPGEF3, RAPGEFL1, RASA2, RASA3, RASAL1, RASAL2, RBBP7, RBBP9, RBL1, RBL2, RBM15B, RBM19, RBM27, RBM39, RBM41, RBMS2, RBP1, RBP2, RBPMS, RCAN3, RDX, REC8, RECQL, RECQL5, REPIN1, REPS2, RERE, REXO2, RFFL, RGN, RGS10, RGS12, RGS3, RGS9, RHEX, RHNO1, RHOBTB1, RHOF, RHOU, RHOXF1, RIPK4, RLIM, RMDN1, RNASEH2B, RND2, RNF114, RNF125, RNF144B, RNF157, RNF217, RNF31, RNF34, ROBO4, RORA, RPGR, RPS6KA5, RPS8, RRAGC, RRBP1, RRP1, RSL1D1, RSPRY1, RTF2, RTKN, RTTN, RUFY2, RYBP, RYK, S100A10, SACK1F, SAMD4B, SAMD9L, SARDH, SART3, SAT1, SATB1, SAV1, SBF1, SCARA3, SCD, SCGB1D2, SCGB2A1, SCLT1, SCNN1D, SCNN1G, SCUBE2, SDF2, SEC16B, SEC22C, SEC61A1, SEC62, SECISBP2, SEL1L, SELENOP, SEMA3A, SEMA4D, SEMA6A, SENP3, SENP5, SEPHS1, SERHL2, SESN1, SETDB2, SETMAR, SFI1, SFMBT1, SFRP2, SFRP5, SFSWAP, SGPL1, SGPP1, SGTB, SH3RF1, SHC2, SHROOM3, SIAE, SIAH2, SIGLEC15, SIK2, SINHCAF, SIPA1L2, SIPA1L3, SKA1, SKP2, SLC10A4, SLC14A2, SLC16A1, SLC16A3, SLC16A5, SLC22A4, SLC23A2, SLC24A3, SLC25A14, SLC25A15, SLC25A33, SLC25A36, SLC25A37, SLC25A41, SLC26A11, SLC26A7, SLC29A3, SLC2A5, SLC34A2, SLC35A2, SLC39A11, SLC39A14, SLC39A3, SLC3A2, SLC46A1, SLC46A2, SLC47A2, SLC49A4, SLC4A8, SLC6A6, SLC7A1, SLC7A5, SLCO2A1, SLX4, SMAD1, SMAD3, SMAD6, SMARCC1, SMC4, SMC5, SMCO4, SMDT1, SMIM14, SMIM3, SMIM8, SMO, SMOC2, SMURF1, SNAP23, SNAP91, SNX5, SORD, SORL1, SOX12, SOX17, SOX4, SP1, SP3, SPA17, SPAG6, SPATA22, SPATA46, SPIN1, SPINK2, SPMIP4, SPON1, SPRED1, SPRED2, SPRING1, SPRTN, SPRY1, SPTB, SPTBN4, SRF, SRGAP2, SRPRA, SRR, SRRM1, SRRM2, SRSF4, SSBP2, SSH1, SSTR2, ST3GAL1, ST3GAL5, ST3GAL6, ST6GALNAC2, ST6GALNAC4, ST8SIA2, STARD13, STAT3, STEAP3, STK17A, STOM, STON2, STOX2, STX17, STX2, SULT2B1, SUMF1, SUMO1, SUPT16H, SUPT6H, SURF1, SYDE1, SYNCRIP, SYNE3, SYNRG, SYT1, SYT17, SYT5, SYTL4, SZRD1, TADA2A, TAF6L, TAGLN, TAP2, TATDN3, TAX1BP1, TBC1D16, TBC1D22B, TBC1D5, TBC1D7, TBC1D8, TBC1D8B, TBL1X, TBL1XR1, TCL1B, TDO2, TDRD12, TDRD6, TERF1, TET1, TFDP2, TFEB, TGFA, TGIF1, TGS1, THADA, THAP2, THBS1, THEMIS2, THOC2, THRAP3, THSD4, TIAM1, TICRR, TIMM50, TIMP2, TK2, TLDC2, TLE5, TM4SF19, TMC4, TMC5, TMC8, TMED4, TMEFF1, TMEM116, TMEM127, TMEM132A, TMEM139, TMEM141, TMEM182, TMEM254, TMEM259, TMEM266, TMEM267, TMEM45B, TMEM59, TMEM63A, TMEM74, TMEM92, TMF1, TMPO, TMPRSS11B, TMTC1, TMX4, TNC, TNFAIP2, TNFRSF10B, TNPO2, TNS1, TOB2, TOM1L2, TOP1, TOX, TP53BP1, TPBG, TPCN1, TPM1, TPM4, TPPP3, TRA2A, TRA2B, TRABD, TRAFD1, TRAK1, TRAM1, TREH, TRIB2, TRIM13, TRIM25, TRIM4, TRIM43, TRIM45, TRIM8, TRMT10A, TRO, TRPM3, TSC22D3, TSKU, TSPAN1, TSPAN12, TSPAN31, TSPAN5, TSR3, TSSK6, TTBK2, TTC12, TTC14, TTC19, TTC33, TTL, TTLL1, TUBGCP2, TWIST1, TXN2, TXNDC15, TXNIP, U2AF2, UBA6, UBE2G2, UBE2H, UBE2M, UBE2W, UBE3B, UBE3C, UBR5, UBXN4, UCHL5, UGCG, UGGT2, ULBP2, ULK4, UNC5B, UNKL, UPK3B, UQCC2, URGCP, USF1, USP10, USP22, USP42, USP9X, VANGL1, VARS1, VASH2, VASN, VASP, VEGFA, VEGFC, VEPH1, VEZT, VGLL4, VILL, VMA22, VPS33A, VTI1A, WASHC2C, WASL, WDFY1, WDHD1, WDR1, WDR35, WLS, WNK1, WNK2, WRN, WWC1, WWC3, WWP2, XCL1, XPO7, XYLT2, YBEY, YEATS2, YTHDF1, ZAN, ZAP70, ZBTB10, ZBTB39, ZBTB4, ZBTB44, ZBTB45, ZBTB7A, ZFHX3, ZFP36L2, ZIC1, ZIC2, ZIC4, ZNF135, ZNF136, ZNF219, ZNF266, ZNF276, ZNF334, ZNF354C, ZNF367, ZNF414, ZNF423, ZNF449, ZNF460, ZNF473, ZNF485, ZNF512, ZNF552, ZNF605, ZNF609, ZNF618, ZNF629, ZNF654, ZNF655, ZNF677, ZNF696, ZNF7, ZNF780B, ZNF813, ZNF83, ZNF92, ZNFX1, ZNHIT1, ZNRF1, ZSCAN2, ZSWIM4, ZZEF1
Column: 1755-8794-4-41-S5.XLS-Sheet1-Unnamed_1
Caption: Human homolog of zebrafish estrogen-responsive genes (47**5**)  Additional file 5E2 responsive genes from Ishikawa cells. List of estrogen responsive genes identified from Ishiwaka cells by Thomsen et al (2008; unpublished) are presented in this file  Click here for file

Paper: PMC3114699 (part 1 of 2)
